Paper: PMC12041266 (part 7 of 14)
Source: Rummagene, which extracts columns of genes from supplementary tables. Genes are given as human symbols even where the study used another organism, and not in the table's order.

Column: 41467_2025_59427_MOESM4_ESM.xlsx-GOBP_KOvWT-Unnamed_145
Genes (28): TRIP12, NFIA, HMGA1, UBQLN4, PER1, SMAD4, ZNF667, ZNF202, DAB2IP, SH3RF2, TET3, ERBIN, PIK3C3, SEMA3F, TAF9, AMBRA1, BMP8B, CEBPB, LMAN1, CHMP7, ZNF682, DCTN1, CEP162, STK17B, GLIS1, IRAK1, BMP2, ENY2

Column: 41467_2025_59427_MOESM4_ESM.xlsx-GOBP_KOvWT-Unnamed_146
Genes (28): NIBAN2, ARF5, NFIC, SGK3, CECR2, INO80D, ITCH, STUB1, STING1, RARB, ATG101, ADAM22, ZKSCAN4, CEP41, ZNF350, RNF8, ZNF684, MAP2K1, DLG5, PTPN14, GLIS2, RNF133, RNF7, THBS1, VEGFC, TAOK2, FOXN3, SEPTIN9

Column: 41467_2025_59427_MOESM4_ESM.xlsx-GOBP_KOvWT-Unnamed_147
Genes (28): CBL, BMP7, ZNF219, GAS6, TLE1, SPSB4, ZBTB39, CNTN1, STK38, RNF20, MYCBP, NFIB, PEX13, COQ8B, PML, ZKSCAN1, ACVR2A, TANK, CCDC66, PPM1F, FGD5, SBNO2, TGFB1, PINK1, PPARG, NOTCH1, EXOC2, WNT8B

Column: 41467_2025_59427_MOESM4_ESM.xlsx-GOBP_KOvWT-Unnamed_148
Genes (26): NELL1, VAMP2, FGD6, MLXIPL, ZBTB18, ERCC3, CRBN, ATXN1, ZNF440, NKD1, NFIC, UFM1, MAD2L2, SGK1, CRMP1, RPS7, PKN1, ABL1, ZNF195, ZNF337, SHC1, WFS1, UBE2N, NCOA7, UNG, RNF4

Column: 41467_2025_59427_MOESM4_ESM.xlsx-GOBP_KOvWT-Unnamed_149
Genes (26): RNFT1, TRIML2, CAMK1, VPS51, PLAG1, RECQL4, CILK1, HSPA1A, CROCC, BMP2, CENPE, AGRN, ARHGEF2, ZBTB38, BECN1, TAB3, CSNK1A1, MARK4, FABP3, KMT2B, GLMN, MED31, TLE2, CDC42, ZBTB17, NRXN2

Column: 41467_2025_59427_MOESM4_ESM.xlsx-GOBP_KOvWT-Unnamed_150
Genes (26): RAB29, NELL1, PPARA, HMGA1, DAP, PTN, CNPY2, MYO1C, NEUROG3, CRLF3, ENGASE, BECN1, FBXL19, MAZ, TAF9, MARK3, TLE1, PAK1, TRIM39, CAND2, RAB18, ZBTB16, PLXNB1, BCLAF1, ZKSCAN8, RAB1A

Column: 41467_2025_59427_MOESM4_ESM.xlsx-GOBP_KOvWT-Unnamed_151
Genes (26): MARK2, TICAM1, MIEN1, SPTSSB, ZNF572, PRKRA, TRAK1, PAK1, NEDD4, CCNT2, CXXC1, NIM1K, MGRN1, CREBL2, RAB3GAP2, PINK1, MBIP, FST, CHRM3, RNF26, FUZ, RFXANK, CCDC22, GCLC, TLR3, ZNRF3

Column: 41467_2025_59427_MOESM4_ESM.xlsx-GOBP_KOvWT-Unnamed_152
Genes (25): ZKSCAN2, GOPC, FBXL17, NEURL1, PAK4, RAD50, FOXN4, MYT1, OTULIN, RELN, ZBTB38, SMAD2, RORA, ACVR1B, PRAG1, BMP7, PSEN1, FOXK2, MAP3K14, CNOT7, PRDM6, RECQL5, RNASEL, VPS4B, CAND1

Column: 41467_2025_59427_MOESM4_ESM.xlsx-GOBP_KOvWT-Unnamed_153
Genes (26): YEATS2, LAMTOR2, AHR, HIC1, ZKSCAN5, DOT1L, EPPK1, PEX16, TULP3, FOXP2, WWP2, STX19, MYD88, OS9, NR2C2, TSPAN17, ROCK1, WNT11, FOXO3, SLX4, ATN1, UBE2D2, TGFB1, ZBTB12, SLCO3A1, HOPX

Column: 41467_2025_59427_MOESM4_ESM.xlsx-GOBP_KOvWT-Unnamed_154
Genes (26): PARK7, HIC1, CHERP, JADE3, FGFR2, FBXL14, BCL3, ARFGEF1, PKN3, TRIM35, NEK4, DENND3, GPNMB, ZBTB21, NFKB2, ZNF425, FOXP1, PTS, TRIM32, ZNF66, TAOK2, POLD1, FOXO1, VIPAS39, WNT8A, TNKS2

Column: 41467_2025_59427_MOESM4_ESM.xlsx-GOBP_KOvWT-Unnamed_155
Genes (26): VPS45, TLE6, BMP5, TAF9, E2F1, HMGN5, STUB1, NEK6, TAF5L, FGFR1, ARID4B, PTPN2, SPTY2D1, PML, CDK2AP1, DRAP1, SNX33, ERBB4, TRAK2, CENPW, MARVELD3, BHLHE40, PARK7, ZNF667, SAP30, WAS

Column: 41467_2025_59427_MOESM4_ESM.xlsx-GOBP_KOvWT-Unnamed_156
Genes (25): MIB1, CLN5, JADE2, FOXP1, ZSWIM8, TNK1, LAMTOR3, BCAR3, DMTN, NR4A1, SALL1, ZKSCAN4, LRP2, SUSD6, GLIS2, MAP3K10, PRDM2, RELA, KRAS, CDKN3, TRIM32, MLXIPL, MGAT5, OLFM1, ACVR1B

Column: 41467_2025_59427_MOESM4_ESM.xlsx-GOBP_KOvWT-Unnamed_157
Genes (25): SAP30, FSTL3, RELN, CUL4A, NTF3, HSPA1A, BMP2, SALL2, DEAF1, TRAK1, SPSB4, DACH1, NR2C2, ITGB1, MARCHF8, CLK3, SMO, SP2, MYLK3, ZNF423, CSNK1A1, RBBP6, MDM4, AURKC, NECTIN1

Column: 41467_2025_59427_MOESM4_ESM.xlsx-GOBP_KOvWT-Unnamed_158
Genes (22): KDM5C, RELA, MAF, LMNA, PRAME, RELB, GBF1, LRP8, ITCH, EP400, ERBB4, PPP1CB, CDK6, SALL1, SP4, DGKQ, AURKA, SMAD7, APBB1, MAP3K5, GPHRA, ZNF664

Column: 41467_2025_59427_MOESM4_ESM.xlsx-GOBP_KOvWT-Unnamed_159
Genes (21): STX10, PAK1, PPP1CC, ZKSCAN1, RXRB, PINK1, KAT6A, CNOT7, LDB1, PITX3, MLLT6, NTF3, RANBP9, BMPR2, EP300, FNIP2, GNA12, RBBP6, DVL3, SP6, BMP2

Column: 41467_2025_59427_MOESM4_ESM.xlsx-GOBP_KOvWT-Unnamed_160
Genes (22): CDK6, NFE2L3, BCLAF1, GTF2I, STK10, PSMC6, PPP2CA, DLG5, ERF, CDC42BPB, PGR, ERBB2, TRIM48, FLT1, CDC42, GCNT2, ZBTB18, ZNF568, WNT11, THRA, UBQLN4, ZNF423

Column: 41467_2025_59427_MOESM4_ESM.xlsx-GOBP_KOvWT-Unnamed_161
Genes (22): HMGN1, POLR2A, MDM4, ZNF566, STK11, STK24, RNF149, CAPRIN2, SMAD2, MGAT3, TRIM49, RXRA, ZNF559, CYTH3, ERBB2, MAPK15, FLT4, NEK4, CHD8, MICA, IGF2BP1, ZNF676

Column: 41467_2025_59427_MOESM4_ESM.xlsx-GOBP_KOvWT-Unnamed_162
Genes (22): FLNA, ZNF675, MAPK1, MIDEAS, MNAT1, PLXNB3, SCHIP1, SMAD4, ZNF628, EPCAM, ZBTB16, ZNF558, RAB29, NEDD4, ZNF202, KCNH2, AP3M1, VHL, CDK4, VMP1, MAPK3, MACROD1

Column: 41467_2025_59427_MOESM4_ESM.xlsx-GOBP_KOvWT-Unnamed_163
Genes (21): TRIM43, RFXANK, NSD1, MBD4, PTK2B, NOTCH2, TTC3, NEK2, SP140L, CECR2, ZNF557, CBY1, PHF14, NIBAN2, ZNF684, FMNL3, PLAGL1, MAP2K3, COPS2, IGF2BP3, DUSP19

Column: 41467_2025_59427_MOESM4_ESM.xlsx-GOBP_KOvWT-Unnamed_164
Genes (22): PIM3, HMGB2, VPS51, TRIP12, ZBTB39, MAP3K10, NPM1, FNIP2, PCDH1, ZNF556, TGFB1, MAP2K1, ZNF506, KMT2D, SP9, TRIM44, PLXNB2, HTR2B, FOXN4, RFFL, PINK1, HSF1

Column: 41467_2025_59427_MOESM4_ESM.xlsx-GOBP_KOvWT-Unnamed_165
Genes (21): STUB1, LGI1, ZNF675, MAP3K9, MAP4K4, ZNF440, COPS8, DNMT1, SUPT16H, CHD4, FOXN3, NEK4, ZNF410, APBB1, PIK3CD, FHIP1B, DES, MDM4, SASH1, MGMT, ATXN1L

Column: 41467_2025_59427_MOESM4_ESM.xlsx-GOBP_KOvWT-Unnamed_166
Genes (22): NFE2L1, RNF20, PLXNB1, PAK4, OSR2, MICALL1, ETFA, TBL1X, KHDRBS1, NEK3, NFKB2, FARP1, MAP3K13, MAP4K4, CHD3, MAPK15, WNT3A, ENY2, ANKRD49, E2F1, TRIM32, DOP1B

Column: 41467_2025_59427_MOESM4_ESM.xlsx-GOBP_KOvWT-Unnamed_167
Genes (22): RNF20, MAPK3, MLXIPL, NOTCH1, ZNF550, PML, FGFR2, CRBN, NF2, ZNF891, FOXM1, VAPB, MORC3, REPS2, RALY, ZBTB38, SPSB4, MEF2D, LARGE1, ARNT2, HMGB1, ZBTB16

Column: 41467_2025_59427_MOESM4_ESM.xlsx-GOBP_KOvWT-Unnamed_168
Genes (21): HMGA1, DLX2, SBF1, MAP3K12, MAP3K1, RAB18, HINFP, STX5, COPS8, APBB1, LBH, AKAP8L, RNF26, SP2, UBE2E1, DLX4, TIMM8A, TMEM101, SPAG9, BRD4, PCID2

Column: 41467_2025_59427_MOESM4_ESM.xlsx-GOBP_KOvWT-Unnamed_169
Genes (21): SUMO1, ONECUT1, RTRAF, MAZ, DYRK1A, CSNK1A1, TGM4, PIWIL2, FGFR1, CASP8, TICRR, KDM2B, BMP7, MBD5, SP4, PNPLA3, VHL, SEMA4A, NOTCH1, CHML, FBXL17

Column: 41467_2025_59427_MOESM4_ESM.xlsx-GOBP_KOvWT-Unnamed_170
Genes (21): SP6, ARRB1, MAP3K5, MLXIPL, GSN, HUWE1, THOC1, F10, WWOX, FST, STX3, DYRK4, SRSF10, MAD2L2, DLX4, BCL7A, CREBL2, BMPR2, TRIM68, TAF13, SLC25A33

Column: 41467_2025_59427_MOESM4_ESM.xlsx-GOBP_KOvWT-Unnamed_171
Genes (21): LDLR, SIN3A, LIMK2, CUL4A, ARID5A, MAP2K1, FHL1, KLRG1, SHC1, STAT3, MLST8, MIB2, BMP2, MACROH2A1, NECTIN2, FOXM1, ARNT2, NFE2L3, GSK3B, SEMA4D, DYRK1B

Column: 41467_2025_59427_MOESM4_ESM.xlsx-GOBP_KOvWT-Unnamed_172
Genes (21): NPM1, ETAA1, BMPR2, GTF2F2, ZNF408, SEMA4B, MRGBP, SLC25A36, HNRNPDL, TCFL5, PKD2, STAT3, EID2B, MDM4, WWP2, LIMK1, ARID5B, GET1, ATP9B, MORC3, MAZ

Column: 41467_2025_59427_MOESM4_ESM.xlsx-GOBP_KOvWT-Unnamed_173
Genes (21): CDX2, BCL3, RNF40, MIB1, RAD50, CDKL5, RERG, ZNF100, PPP1R13L, KLF10, FLT1, SIPA1, MNAT1, DVL1, FBXL17, LIMK1, BOK, FOXO3, HIC1, ATP9A, STAT3

Column: 41467_2025_59427_MOESM4_ESM.xlsx-GOBP_KOvWT-Unnamed_174
Genes (20): UBR5, PPP1R9B, SEMA4F, MAST4, ZNF404, USP6, TRIM62, NPAS1, TLE6, CUL4A, SEMA4C, ZNF221, RAD51, CYTH1, RBM15, TADA3, NFYA, SP140L, TAF11, MORF4L1

Column: 41467_2025_59427_MOESM4_ESM.xlsx-GOBP_KOvWT-Unnamed_175
Genes (20): PPTC7, MAST3, SAP30, SEMA4F, NFYB, ZNF639, S100B, MACROH2A1, SH3RF3, KAT6A, MBIP, ZNF641, CDC42BPB, TCF4, TCHP, SP9, KSR1, ERCC3, RNF20, SPAG9

Column: 41467_2025_59427_MOESM4_ESM.xlsx-GOBP_KOvWT-Unnamed_176
Genes (20): FBXW11, WNT16, ZNF410, MAP3K12, RPA3, FOXO1, NELL1, ACTR3, ABL1, PGR, SH3RF2, MAF, NR1H2, LAMB1, BCL7A, IRF1, FLT4, HIPK1, ZNF341, ARFGEF1

Column: 41467_2025_59427_MOESM4_ESM.xlsx-GOBP_KOvWT-Unnamed_177
Genes (20): CDC42BPA, KDM5A, NFE2L1, SEMA4G, ERF, EIF5A, DVL2, MAST2, P2RX5, ERCC1, GLIS1, STAT3, MDK, ARNT2, TNFRSF1A, RPH3AL, DYRK1A, PINK1, CRY2, SQSTM1

Column: 41467_2025_59427_MOESM4_ESM.xlsx-GOBP_KOvWT-Unnamed_178
Genes (20): HIP1R, DAB2IP, TRAF7, RNF10, ITCH, ACTR2, ONECUT1, GLIS2, INO80C, SKOR1, ZNF559, AXL, ELP5, MAST1, BCL7B, XCL1, POLE2, HIPK3, ZKSCAN5, LMTK3

Column: 41467_2025_59427_MOESM4_ESM.xlsx-GOBP_KOvWT-Unnamed_179
Genes (20): TAOK2, ACVR2A, ZP3, ARRB1, TCF7L1, KMT2D, AP2B1, SULF1, WDR6, ZNF423, NEURL1, DYRK1B, CALCOCO1, RAD51, ZNF558, SBNO2, PIK3CD, PTP4A3, NR1H3, BCAS3

Column: 41467_2025_59427_MOESM4_ESM.xlsx-GOBP_KOvWT-Unnamed_180
Genes (20): GRHL3, PPP1R12A, CHD8, SEPTIN9, ATXN1, PKD1, FOXM1, ENY2, ZNF557, EEF1D, TRIP12, ZNF460, SPEG, PMP22, TRIM39, HDAC4, LMTK2, SORL1, ZNF664, HIPK2

Column: 41467_2025_59427_MOESM4_ESM.xlsx-GOBP_KOvWT-Unnamed_181
Genes (20): ORC2, HMGB2, EEF2K, APBA1, PRP4K, ARNT, NOP53, CD276, POU4F2, CEBPA, MAPK10, NOS1AP, GET1, RAB11A, INO80D, MAPK15, SUMO1, ZNF556, UTP4, TRIML2

Column: 41467_2025_59427_MOESM4_ESM.xlsx-GOBP_KOvWT-Unnamed_182
Genes (20): ZNF675, HDAC5, GRIN1, TRAF5, ERCC6, MIB1, ERC1, SMYD2, ADAMTS8, VEZF1, ZNF738, ESRRA, CHD4, NFYA, PINK1, CENPS, ZNF408, SH3RF2, VRK1, NOTCH1

Column: 41467_2025_59427_MOESM4_ESM.xlsx-GOBP_KOvWT-Unnamed_183
Genes (19): CAMK1D, STK17A, ZNF425, RAB10, MYO1C, PPP1R13L, TNFRSF1A, HDAC2, SMCR8, CHD3, ASCC1, KLF10, PPID, NEDD4, SHC1, RBM45, CDC25B, ZBTB17, HINFP

Column: 41467_2025_59427_MOESM4_ESM.xlsx-GOBP_KOvWT-Unnamed_184
Genes (19): TNKS, GAPDH, GLMN, KIF26A, FOXM1, TSPAN17, CAD, MYO1E, RBX1, ZNF646, ZNF423, STK17B, PSMD10, HIPK2, NFYB, MDGA1, KLF11, FOXK2, IMPACT

Column: 41467_2025_59427_MOESM4_ESM.xlsx-GOBP_KOvWT-Unnamed_185
Genes (19): VPS13C, TRIM56, EPPK1, TAOK2, NKX6-1, NECAP1, HMG20A, FOXN4, APBA2, ZNF639, ZNF550, KMT2C, CTDNEP1, OTULIN, HEYL, CNBP, TGFBR2, FOXK1, LBH

Column: 41467_2025_59427_MOESM4_ESM.xlsx-GOBP_KOvWT-Unnamed_186
Genes (19): AXIN2, ERC1, ZNF875, DLX2, PBXIP1, CEP43, RNF31, ERN1, MAP2K5, TGFBR3, NEUROG3, POMK, KMT2B, ZBTB12, SNX16, GARS1, SFR1, STAT3, NEURL1

Column: 41467_2025_59427_MOESM4_ESM.xlsx-GOBP_KOvWT-Unnamed_187
Genes (18): MET, SYT11, CEP290, ZBTB18, HDAC9, TRIM35, TRIM32, CREB1, CCNE1, MAZ, TAF8, PER1, DDX5, BECN1, FOXN3, PPP2R5C, YY1AP1, NOS1

Column: 41467_2025_59427_MOESM4_ESM.xlsx-GOBP_KOvWT-Unnamed_188
Genes (18): NFKB2, CREBL2, TSSK6, WNT16, ALMS1, EID2B, PIK3C3, PML, NOTCH1, TAF7, CANT1, BCAR1, HDAC6, ZBTB47, CEP290, ZBTB17, STUB1, NFIA

Column: 41467_2025_59427_MOESM4_ESM.xlsx-GOBP_KOvWT-Unnamed_189
Genes (17): MLXIPL, RAB13, ARHGEF11, COQ8B, ARNT, CILK1, LRP5, IRF1, FOXO3, STING1, WFS1, TNIK, HINFP, TRIM37, TRIM52, PPM1F, DLX4

Column: 41467_2025_59427_MOESM4_ESM.xlsx-GOBP_KOvWT-Unnamed_190
Genes (17): ZNF33A, ZBTB16, TRIP12, PHPT1, MAZ, RASA1, SON, FOXO1, VEZF1, BECN1, ROCK1, OCIAD1, FOXK2, RNF2, TAF6, DTX3L, NFIB

Column: 41467_2025_59427_MOESM4_ESM.xlsx-GOBP_KOvWT-Unnamed_191
Genes (17): CDK6, ZBTB12, AXIN1, MITD1, NFIA, MTA1, PKN1, ZBTB42, GLIS1, CSNK1G2, MYH9, PSEN1, NIM1K, PRKRA, MSL1, SRC, TRIM38

Column: 41467_2025_59427_MOESM4_ESM.xlsx-GOBP_KOvWT-Unnamed_192
Genes (17): NFIC, CNOT7, WNT11, ARID1A, FOXO3, FOXK1, BRSK1, ZP3, GLIS2, CAMK1, VIPAS39, ZNF737, ZNF639, ROCK1, FOXN3, TRIM32, NOD1

Column: 41467_2025_59427_MOESM4_ESM.xlsx-GOBP_KOvWT-Unnamed_193
Genes (16): ARID1B, MACROH2A1, GON4L, OCIAD2, BRSK2, SPSB4, SLC9A1, CHMP7, ZBTB47, CARM1, DRAP1, ZBTB45, TCEA1, SRC, IFI16, SEMA3E

Column: 41467_2025_59427_MOESM4_ESM.xlsx-GOBP_KOvWT-Unnamed_194
Genes (15): YEATS2, MLXIPL, GLIS1, FUT1, ZNF219, LRP2, TAF9, BAHD1, NEUROD2, VPS45, CEBPA, MSL1, CXXC1, CAMK1, TBXT

Column: 41467_2025_59427_MOESM4_ESM.xlsx-GOBP_KOvWT-Unnamed_195
Genes (14): SBNO2, AGRN, DNM2, ACVR1B, ZNF736, GLIS2, EI24, ATOH8, PORCN, NTN1, LRP5, CBL, CDK4, DAB2

Column: 41467_2025_59427_MOESM4_ESM.xlsx-GOBP_KOvWT-Unnamed_196
Genes (14): TADA3, ZNF212, FOXK2, MLLT6, DNAJC2, VPS4B, AURKC, ZFP69, GRK3, DVL1, THBS1, TBX20, CRLF3, ATXN1

Column: 41467_2025_59427_MOESM4_ESM.xlsx-GOBP_KOvWT-Unnamed_197
Genes (14): ZBTB42, ELF1, GRK2, CNOT7, NTN3, E2F1, ACVR1B, BAG3, ZNF695, FOXA3, AURKA, ABL1, MALT1, ZFP64

Column: 41467_2025_59427_MOESM4_ESM.xlsx-GOBP_KOvWT-Unnamed_198
Genes (13): DVL2, IFI16, RASD2, PBXIP1, SP2, DEAF1, FOXA2, CREB1, ZNF536, THBS1, SAP18, GRK5, WNT11

Column: 41467_2025_59427_MOESM4_ESM.xlsx-GOBP_KOvWT-Unnamed_199
Genes (13): MYD88, ELF4, ORC2, FOXK1, DVL3, ZNF627, WNT11, YEATS2, NEUROG3, BEND5, PTHLH, IRAK1, ERBB4

Column: 41467_2025_59427_MOESM4_ESM.xlsx-GOBP_KOvWT-Unnamed_200
Genes (12): TBXT, E2F1, ERBB2, RNF2, CNOT1, IRF1, ZNF410, CRTC2, ZNF423, MAN2A2, SMYD2, SPEN

Column: 41467_2025_59427_MOESM4_ESM.xlsx-GOBP_KOvWT-Unnamed_201
Genes (13): PML, CNOT2, NTN1, ZNF516, CCNT2, E2F2, ZNF425, MAPK1, TRIM44, NKX6-1, TRIM71, WNT11, ATG101

Column: 41467_2025_59427_MOESM4_ESM.xlsx-GOBP_KOvWT-Unnamed_202
Genes (13): IRF7, MAP2K5, PPM1F, PTK2B, ERBB4, COPS2, TAF7, OARD1, SASH1, SAP18, CRTC1, SUDS3, CALCOCO1

Column: 41467_2025_59427_MOESM4_ESM.xlsx-GOBP_KOvWT-Unnamed_203
Genes (13): GNG4, MAFG, TBX1, ZNF300, RBM23, STK38, E2F3, RORA, BCOR, MLLT6, BMPR2, FNIP2, NKX6-1

Column: 41467_2025_59427_MOESM4_ESM.xlsx-GOBP_KOvWT-Unnamed_204
Genes (12): BCL3, ABL1, BNC2, ZNF865, NTN3, ANGPT1, SLIT1, ZP3, MAGEA10, MAPK3, PRDM2, ZBTB18

Column: 41467_2025_59427_MOESM4_ESM.xlsx-GOBP_KOvWT-Unnamed_205
Genes (12): AHR, SEMA4D, HDAC4, ESRRA, ONECUT1, TAF13, E2F5, SH3BP4, MAFF, MARK4, IFI16, MAP2K5

Column: 41467_2025_59427_MOESM4_ESM.xlsx-GOBP_KOvWT-Unnamed_206
Genes (12): BPTF, ZNF621, ZBTB17, CEBPB, PARK7, MARK3, PIK3CD, MAP3K10, PTK2B, OR51E2, ZNF628, LIMK2

Column: 41467_2025_59427_MOESM4_ESM.xlsx-GOBP_KOvWT-Unnamed_207
Genes (12): HOXA10, S100B, E2F7, BAHD1, AKIRIN1, ZNF536, ZBTB18, MARK2, LIMK1, HDAC2, VHL, SART3

Column: 41467_2025_59427_MOESM4_ESM.xlsx-GOBP_KOvWT-Unnamed_208
Genes (12): ZBTB17, ZNF778, NEK4, UBE2F, SH2B3, TAF11, TP53INP2, SOD1, ZNF407, TBX1, SMARCD3, SALL1

Column: 41467_2025_59427_MOESM4_ESM.xlsx-GOBP_KOvWT-Unnamed_209
Genes (12): TGFB1, ZBTB16, USP16, SMAD4, P2RX5, E2F7, ZNF627, MDM4, SALL2, DNMT3B, CDC42BPB, PRRX1

Column: 41467_2025_59427_MOESM4_ESM.xlsx-GOBP_KOvWT-Unnamed_210
Genes (12): TAF9, EP300, TBX1, CNBP, CBX5, ATXN1L, MAFK, ZNF646, PINK1, CDC42BPA, ANKRD23, UBE2I

Column: 41467_2025_59427_MOESM4_ESM.xlsx-GOBP_KOvWT-Unnamed_211
Genes (12): MAPK15, UBE2I, ZNF891, GTF2I, ANGPT1, HMG20A, E2F1, CXXC1, GLMP, MYO1C, FOXJ2, NEK4

Column: 41467_2025_59427_MOESM4_ESM.xlsx-GOBP_KOvWT-Unnamed_212
Genes (12): LRP5, FOXM1, ACVR2A, LMO1, CDC5L, NEK6, FOXN4, E2F2, SEMA4D, WFS1, ERC1, TRIM38

Column: 41467_2025_59427_MOESM4_ESM.xlsx-GOBP_KOvWT-Unnamed_213
Genes (12): TRO, PTPN14, FOXK2, OSR2, ZNF614, METTL18, RHBDD1, TRIM32, SAP18, MAPK13, RFXANK, CBX3

Column: 41467_2025_59427_MOESM4_ESM.xlsx-GOBP_KOvWT-Unnamed_214
Genes (12): ZBTB38, ZBTB16, MAPK10, NFKB2, TNK1, FOXK1, LBH, PTBP2, MYORG, PML, ZNF613, E2F3

Column: 41467_2025_59427_MOESM4_ESM.xlsx-GOBP_KOvWT-Unnamed_215
Genes (11): ZNF865, MYO1C, REXO4, PINK1, B3GALT5, RNF4, MLXIPL, CAV1, TRIM37, METTL13, UBE2E1

Column: 41467_2025_59427_MOESM4_ESM.xlsx-GOBP_KOvWT-Unnamed_216
Genes (11): E2F5, CAND2, SUMO1, CBX2, BCL9, CLK3, LMO7, MSL1, NEURL1, ZNF853, SBK1

Column: 41467_2025_59427_MOESM4_ESM.xlsx-GOBP_KOvWT-Unnamed_217
Genes (11): CDK7, PTCH1, SIN3B, POU3F2, PTP4A3, TAF6, NOP53, TFPT, SSH1, ZNF621, TAF8

Column: 41467_2025_59427_MOESM4_ESM.xlsx-GOBP_KOvWT-Unnamed_218
Genes (11): E2F7, DAB2, FOXI3, BMP2, GTF2F2, TAF7, SIN3A, CBX1, MTA1, NPC1, PTPN2

Column: 41467_2025_59427_MOESM4_ESM.xlsx-GOBP_KOvWT-Unnamed_219
Genes (10): ATP13A2, BCL3, CDK6, WNT11, TRAF3, TRIM44, ZNF529, RNF40, CCNC, ZBTB12

Column: 41467_2025_59427_MOESM4_ESM.xlsx-GOBP_KOvWT-Unnamed_220
Genes (10): ZNF638, SUPT5H, TAF6, DNMT3B, IKZF3, ERBB4, PGR, MAFF, STK24, BEND5

Column: 41467_2025_59427_MOESM4_ESM.xlsx-GOBP_KOvWT-Unnamed_221
Genes (9): UBLCP1, SMAD7, ZNF404, LMX1B, TP53INP2, TADA3, NOS1AP, TRIM27, TBX1

Column: 41467_2025_59427_MOESM4_ESM.xlsx-GOBP_KOvWT-Unnamed_222
Genes (9): CCNL2, DRAP1, ATG16L2, CNBP, ZNF764, ATOH8, SP6, SQSTM1, ZNF516

Column: 41467_2025_59427_MOESM4_ESM.xlsx-GOBP_KOvWT-Unnamed_223
Genes (9): EID2B, NFE2L1, KMT2D, CDK4, SMARCC1, FOXJ2, DAB2, E2F1, SMCR8

Column: 41467_2025_59427_MOESM4_ESM.xlsx-GOBP_KOvWT-Unnamed_224
Genes (9): CDC5L, UBE2S, ZFP69, VHL, ZNF410, ZNF641, SMARCC2, NOTCH1, ZNF513

Column: 41467_2025_59427_MOESM4_ESM.xlsx-GOBP_KOvWT-Unnamed_225
Genes (9): ZNF75A, ZFP2, MCM2, MAP3K12, MTRES1, BMP2, AKNA, COPS2, TRIM44

Column: 41467_2025_59427_MOESM4_ESM.xlsx-GOBP_KOvWT-Unnamed_226
Genes (9): SUB1, ZNF613, RNF20, HDAC4, UST, IMPACT, RNF10, TNKS, NR4A3

Column: 41467_2025_59427_MOESM4_ESM.xlsx-GOBP_KOvWT-Unnamed_227
Genes (9): KMT2C, TBX1, ZNF853, CPE, CALCOCO1, CEBPA, TRIB3, SP2, SARS1

Column: 41467_2025_59427_MOESM4_ESM.xlsx-GOBP_KOvWT-Unnamed_228
Genes (9): FOXO3, HDAC5, FOXI3, FLYWCH1, BMPR2, MAN2B1, YEATS2, ZNF639, IRX6

Column: 41467_2025_59427_MOESM4_ESM.xlsx-GOBP_KOvWT-Unnamed_229
Genes (9): IKZF3, CNBP, CNOT1, TAB1, ZNF710, XCL1, CEBPB, AKAP8L, SUPT6H

Column: 41467_2025_59427_MOESM4_ESM.xlsx-GOBP_KOvWT-Unnamed_230
Genes (9): LRP1, FOXO1, USP22, ONECUT1, BCORL1, CNOT2, UBE2L3, ZNF875, COPS8

Column: 41467_2025_59427_MOESM4_ESM.xlsx-GOBP_KOvWT-Unnamed_231
Genes (9): KLF2, ROCK1, MAP3K13, HDAC4, ARRB1, GLIS1, CCNL2, EPAS1, COPS2

Column: 41467_2025_59427_MOESM4_ESM.xlsx-GOBP_KOvWT-Unnamed_232
Genes (9): GLIS2, CEBPA, MAP3K12, PLAG1, FOXM1, KANSL1, SMARCC1, FOXG1, MAFG

Column: 41467_2025_59427_MOESM4_ESM.xlsx-GOBP_KOvWT-Unnamed_233
Genes (9): SRSF1, PITHD1, SMARCC2, SLC9A1, MAFF, HDAC5, ZBTB4, LBH, FGFR1

Column: 41467_2025_59427_MOESM4_ESM.xlsx-GOBP_KOvWT-Unnamed_234
Genes (9): CXXC1, GSK3B, NEUROD2, TAF7, ZFP2, CEBPB, BHLHE40, MED12L, SIN3A

Column: 41467_2025_59427_MOESM4_ESM.xlsx-GOBP_KOvWT-Unnamed_235
Genes (9): SFRP1, BMPR2, ZBTB3, HDAC2, TAF6, FOXK2, PHF14, SBNO2, CEP290

Column: 41467_2025_59427_MOESM4_ESM.xlsx-GOBP_KOvWT-Unnamed_236
Genes (8): TULP3, MAST2, FOXK2, ACTR3, ZNF536, ZNF718, MED31, ZNF709

Column: 41467_2025_59427_MOESM4_ESM.xlsx-GOBP_KOvWT-Unnamed_237
Genes (8): MAST1, DVL1, ZBTB45, EIF5A, SUB1, ZNF778, FOXK1, MIER2

Column: 41467_2025_59427_MOESM4_ESM.xlsx-GOBP_KOvWT-Unnamed_238
Genes (8): UBA2, PPM1F, ABL1, TRIB3, MIER1, PBXIP1, ACTR2, PIK3CD

Column: 41467_2025_59427_MOESM4_ESM.xlsx-GOBP_KOvWT-Unnamed_239
Genes (8): ZNF710, BCAS3, HDAC6, ZBTB45, HIVEP3, MAFK, DUSP16, DVL2

Column: 41467_2025_59427_MOESM4_ESM.xlsx-GOBP_KOvWT-Unnamed_240
Genes (8): GMPPB, HDAC8, MDM4, ZNF700, EPAS1, MLLT6, PPP1R12A, DVL3

Column: 41467_2025_59427_MOESM4_ESM.xlsx-GOBP_KOvWT-Unnamed_241
Genes (8): DTX3L, CAMTA2, FOXG1, MXD1, PPP6C, TBXT, HIVEP2, TTN

Column: 41467_2025_59427_MOESM4_ESM.xlsx-GOBP_KOvWT-Unnamed_242
Genes (8): ZBTB4, FGFR2, ARNT, ILKAP, ZBED6, IFI16, RPRD1B, HDAC9

Column: 41467_2025_59427_MOESM4_ESM.xlsx-GOBP_KOvWT-Unnamed_243
Genes (8): PPP1R12A, ZSCAN2, POLR2A, ZBTB3, LYAR, NKX6-1, VEZF1, PPM1F

Column: 41467_2025_59427_MOESM4_ESM.xlsx-GOBP_KOvWT-Unnamed_244
Genes (8): ZNF628, ZNF891, ZBED4, HDAC6, SEC14L2, MAP2K5, MSL1, PPP2R5B

Column: 41467_2025_59427_MOESM4_ESM.xlsx-GOBP_KOvWT-Unnamed_245
Genes (8): ZNF709, PPP2R5A, EGR4, NOCT, LDB1, TNFRSF1A, ZNF300, IFI16

Column: 41467_2025_59427_MOESM4_ESM.xlsx-GOBP_KOvWT-Unnamed_246
Genes (8): FOXF2, ZNF708, ZNF506, THRA, BCL9L, WIPI1, METTL23, ZNF749

Column: 41467_2025_59427_MOESM4_ESM.xlsx-GOBP_KOvWT-Unnamed_247
Genes (8): DNAJC2, ZNF706, PPP2R5D, CHD8, IGF2, BAHD1, BPTF, ATXN1L

Column: 41467_2025_59427_MOESM4_ESM.xlsx-GOBP_KOvWT-Unnamed_248
Genes (8): DNAJB4, E2F1, HMGB2, ZNF639, PPP2R5C, MIER1, SMARCA5, ZBTB18

Column: 41467_2025_59427_MOESM4_ESM.xlsx-GOBP_KOvWT-Unnamed_249
Genes (8): RABGGTB, ZNF703, ESRRA, ZNF516, CHD4, MICAL2, E2F1, IGF2BP1

Column: 41467_2025_59427_MOESM4_ESM.xlsx-GOBP_KOvWT-Unnamed_250
Genes (8): MET, SMAD2, RABGGTA, SMARCA2, IGF2BP3, HIVEP3, SAP18, CHD3

Column: 41467_2025_59427_MOESM4_ESM.xlsx-GOBP_KOvWT-Unnamed_251
Genes (8): ZBTB17, HDAC4, TGFBR2, HMGB1, ZNF700, TRIM48, SMARCA4, FNIP2

Column: 41467_2025_59427_MOESM4_ESM.xlsx-GOBP_KOvWT-Unnamed_252
Genes (8): ID4, PPM1B, BEND5, AKIRIN1, APOE, CEBPA, FOXM1, TRIM49

Column: 41467_2025_59427_MOESM4_ESM.xlsx-GOBP_KOvWT-Unnamed_253
Genes (8): CREB1, NR2E3, HIVEP2, RCOR3, HNRNPA1, E2F7, SMAD4, HDAC5

Column: 41467_2025_59427_MOESM4_ESM.xlsx-GOBP_KOvWT-Unnamed_254
Genes (8): ZBED6, JAZF1, TRIM43, CEBPB, POU2F1, RCOR2, IRF2BPL, NPC1

Column: 41467_2025_59427_MOESM4_ESM.xlsx-GOBP_KOvWT-Unnamed_255
Genes (8): TP73, TRO, TRIM44, SNX5, CTDSP2, GTF2A2, TGFB1, SKOR1

Column: 41467_2025_59427_MOESM4_ESM.xlsx-GOBP_KOvWT-Unnamed_256
Genes (8): RNF20, ATG4C, SEMA4D, AUTS2, EGR4, HDAC2, METTL13, CSRNP1

Column: 41467_2025_59427_MOESM4_ESM.xlsx-GOBP_KOvWT-Unnamed_257
Genes (8): WNT3A, PFDN1, FOXF2, SIN3B, BARHL2, CNBP, SKOR1, NUFIP1

Column: 41467_2025_59427_MOESM4_ESM.xlsx-GOBP_KOvWT-Unnamed_258
Genes (8): ANGPT1, KCNIP3, SMARCD3, PIK3C3, OTUD7B, ANKRD23, XRCC5, SIN3A

Column: 41467_2025_59427_MOESM4_ESM.xlsx-GOBP_KOvWT-Unnamed_259
Genes (8): KLF2, ZNF529, AKR1B1, ATG4A, ASCC1, CEBPE, HMGA1, IGF2

Column: 41467_2025_59427_MOESM4_ESM.xlsx-GOBP_KOvWT-Unnamed_260
Genes (8): PML, SMARCA5, PLAG1, DNMT3B, BRCA1, GLMP, CNBP, CILK1

Column: 41467_2025_59427_MOESM4_ESM.xlsx-GOBP_KOvWT-Unnamed_261
Genes (8): AHNAK2, CXXC1, SMARCA2, SMAD9, ZNF404, ATG4D, WASL, ZNF614

Column: 41467_2025_59427_MOESM4_ESM.xlsx-GOBP_KOvWT-Unnamed_262
Genes (8): PML, BMI1, BECN1, TRIM37, SMARCA4, FOXN4, LRP5, GET1

Column: 41467_2025_59427_MOESM4_ESM.xlsx-GOBP_KOvWT-Unnamed_263
Genes (8): RFXANK, NLRC5, APLN, ID4, LRRFIP1, NIM1K, N4BP2L2, BCOR

Column: 41467_2025_59427_MOESM4_ESM.xlsx-GOBP_KOvWT-Unnamed_264
Genes (8): FOXK2, NELL1, ZNF764, ROCK1, SUPT5H, MYDGF, RCOR3, NOP53

Column: 41467_2025_59427_MOESM4_ESM.xlsx-GOBP_KOvWT-Unnamed_265
Genes (8): PPM1M, FOXK1, RCOR2, GFI1, PINK1, POU2F2, ZNF641, SUFU

Column: 41467_2025_59427_MOESM4_ESM.xlsx-GOBP_KOvWT-Unnamed_266
Genes (8): DACT1, TAF9, TBXT, ZNF737, ZNF587B, NFKB2, SOX3, TP73

Column: 41467_2025_59427_MOESM4_ESM.xlsx-GOBP_KOvWT-Unnamed_267
Genes (8): BMP5, NCOA1, ZNF608, CSRNP1, IFI16, ZNF736, KLF10, PDXP

Column: 41467_2025_59427_MOESM4_ESM.xlsx-GOBP_KOvWT-Unnamed_268
Genes (8): TP53INP2, BARHL2, SREBF1, KAT5, KLF11, APP, GLRX, NFKBIA

Column: 41467_2025_59427_MOESM4_ESM.xlsx-GOBP_KOvWT-Unnamed_269
Genes (8): NCOA2, AKR1B1, DPF2, UBE2L3, SEM1, TGIF2, E2F1, PPM1J

Column: 41467_2025_59427_MOESM4_ESM.xlsx-GOBP_KOvWT-Unnamed_270
Genes (8): TRIM27, E2F2, RPS6KA4, RNF7, ZHX2, PEX2, BRCA1, MLXIPL

Column: 41467_2025_59427_MOESM4_ESM.xlsx-GOBP_KOvWT-Unnamed_271
Genes (8): FOXD2, PTPRK, CHEK2, E2F3, SMARCC2, ZNF75A, BCL9, ACVR1B

Column: 41467_2025_59427_MOESM4_ESM.xlsx-GOBP_KOvWT-Unnamed_272
Genes (8): PPM1E, NCOA6, E2F7, NR4A1, CPNE1, RUNX3, ETV5, SUFU

Column: 41467_2025_59427_MOESM4_ESM.xlsx-GOBP_KOvWT-Unnamed_273
Genes (8): ETV7, RUNX2, TRIM44, CCNL2, AURKC, NCOA1, BMP2, NCOA3

Column: 41467_2025_59427_MOESM4_ESM.xlsx-GOBP_KOvWT-Unnamed_274
Genes (8): CDK7, THBS1, EPHB2, RUNX1, IMPACT, IL18, TBX1, SREBF1

Column: 41467_2025_59427_MOESM4_ESM.xlsx-GOBP_KOvWT-Unnamed_275
Genes (8): ZHX1, DAB2, PPM1F, RNF20, SARS1, NCOA2, SOX6, SFRP1

Column: 41467_2025_59427_MOESM4_ESM.xlsx-GOBP_KOvWT-Unnamed_276
Genes (8): SREBF2, PRRX1, TRIB3, CRY2, RNF2, ZHX2, NR4A3, ZFPL1

Column: 41467_2025_59427_MOESM4_ESM.xlsx-GOBP_KOvWT-Unnamed_277
Genes (8): IRX6, ICOSLG, BCL3, AURKA, FLYWCH1, IRF2, FOXD2, RGMA

Column: 41467_2025_59427_MOESM4_ESM.xlsx-GOBP_KOvWT-Unnamed_278
Genes (8): CNBP, MAFF, TOX4, WNT11, ANK2, IRF7, NCOA6, BCORL1

Column: 41467_2025_59427_MOESM4_ESM.xlsx-GOBP_KOvWT-Unnamed_279
Genes (8): RUNX3, TOX3, ZHX1, FOXJ2, CAPRIN2, ZNF875, ZFPM2, TP53INP2

Column: 41467_2025_59427_MOESM4_ESM.xlsx-GOBP_KOvWT-Unnamed_280
Genes (8): TOX4, TOX2, ERBB2, OVOL2, CDC5L, SP6, TSHZ3, HDAC4

Column: 41467_2025_59427_MOESM4_ESM.xlsx-GOBP_KOvWT-Unnamed_281
Genes (8): MAPK1, CEBPA, STX1B, MKRN2, TOX3, NCOA7, KLF2, MAGED1

Column: 41467_2025_59427_MOESM4_ESM.xlsx-GOBP_KOvWT-Unnamed_282
Genes (8): APLN, HDAC5, FOXG1, ZNF780B, SFRP1, PTK2B, UBA2, TOX2

Column: 41467_2025_59427_MOESM4_ESM.xlsx-GOBP_KOvWT-Unnamed_283
Genes (8): CEBPB, TWIST1, ZNF718, TCF4, NCOA7, FNIP2, ASXL2, ARHGEF2

Column: 41467_2025_59427_MOESM4_ESM.xlsx-GOBP_KOvWT-Unnamed_284
Genes (8): MELTF, MAPK3, PFKM, TRIM11, ZBTB4, HDAC2, SATB1, ZNF780B

Column: 41467_2025_59427_MOESM4_ESM.xlsx-GOBP_KOvWT-Unnamed_285
Genes (8): DOT1L, MOSPD1, ZNF706, MAGED1, SATB1, ARFGEF1, APP, NFE2L1

Column: 41467_2025_59427_MOESM4_ESM.xlsx-GOBP_KOvWT-Unnamed_286
Genes (7): RELA, IGSF1, PTPN18, CCNC, ZNF410, ZBTB45, MIER2

Column: 41467_2025_59427_MOESM4_ESM.xlsx-GOBP_KOvWT-Unnamed_287
Genes (7): RELB, RPS6KA4, HDAC8, MIER1, SLC35A1, FGFR2, TWIST1

Column: 41467_2025_59427_MOESM4_ESM.xlsx-GOBP_KOvWT-Unnamed_288
Genes (7): RXRB, NR2C2, RNF10, HNRNPLL, ZNF703, METAP1D, SOX3

Column: 41467_2025_59427_MOESM4_ESM.xlsx-GOBP_KOvWT-Unnamed_289
Genes (7): MNT, ZNF609, CALCOCO1, ZBTB4, INPP5K, TAF13, HDAC9

Column: 41467_2025_59427_MOESM4_ESM.xlsx-GOBP_KOvWT-Unnamed_290
Genes (7): BMPR2, LIMK2, ZNF708, MAGEC1, KAT5, TBXT, RXRA

Column: 41467_2025_59427_MOESM4_ESM.xlsx-GOBP_KOvWT-Unnamed_291
Genes (7): HSF1, PCBP3, MAGEC2, CHEK2, LIMK1, HDAC6, LDB1

Column: 41467_2025_59427_MOESM4_ESM.xlsx-GOBP_KOvWT-Unnamed_292
Genes (7): THRA, RPS6KA1, ZNHIT3, NPM1, RNF2, TAF11, ZBED6

Column: 41467_2025_59427_MOESM4_ESM.xlsx-GOBP_KOvWT-Unnamed_293
Genes (8): LYAR, MIER1, CDC42BPB, SMARCC1, MTA1, CHD8, GRIN1, MAD2L2

Column: 41467_2025_59427_MOESM4_ESM.xlsx-GOBP_KOvWT-Unnamed_294
Genes (8): GARS1, XRCC5, PCBP2, IFI16, SMARCC2, AKAP8L, CDC42BPA, MAD2L2

Column: 41467_2025_59427_MOESM4_ESM.xlsx-GOBP_KOvWT-Unnamed_295
Genes (8): ZNF749, PDE2A, EBF4, GARS1, ONECUT1, PER1, PTPN13, ZNF703

Column: 41467_2025_59427_MOESM4_ESM.xlsx-GOBP_KOvWT-Unnamed_296
Genes (8): APOE, PER1, IGF2, ACVR2A, RUNX3, DNAJB4, CHD6, MAMLD1

Column: 41467_2025_59427_MOESM4_ESM.xlsx-GOBP_KOvWT-Unnamed_297
Genes (8): HMGB2, RUNX2, MXI1, MAPK10, FOXA3, SMARCA5, TCEA1, SRPK2

Column: 41467_2025_59427_MOESM4_ESM.xlsx-GOBP_KOvWT-Unnamed_298
Genes (8): MAMLD1, JMJD6, SETDB1, FOXA2, PINK1, SMARCA2, NRIP1, ARRB1

Column: 41467_2025_59427_MOESM4_ESM.xlsx-GOBP_KOvWT-Unnamed_299
Genes (8): HMGB1, SMARCA4, FOXA3, TAF8, RUNX1, PDE2A, PRDM8, TBX20

Column: 41467_2025_59427_MOESM4_ESM.xlsx-GOBP_KOvWT-Unnamed_300
Genes (8): E2F1, FOXM1, LOXL3, IGF2, SFRP1, FOXA2, ID4, TAF7

Column: 41467_2025_59427_MOESM4_ESM.xlsx-GOBP_KOvWT-Unnamed_301
Genes (8): PRDM2, MAGED2, TAF6, SMARCA5, TFAM, CRTC2, PKD2, CRYM

Column: 41467_2025_59427_MOESM4_ESM.xlsx-GOBP_KOvWT-Unnamed_302
Genes (8): FNIP2, JADE3, PTPN3, ZFPM2, RCOR3, PARP14, NR2E3, CRTC1

Column: 41467_2025_59427_MOESM4_ESM.xlsx-GOBP_KOvWT-Unnamed_303
Genes (7): RCOR2, JADE2, PRDM6, E2F7, PKD1, CASZ1, PUM1

Column: 41467_2025_59427_MOESM4_ESM.xlsx-GOBP_KOvWT-Unnamed_304
Genes (7): EPAS1, CITED1, SMARCA2, CELSR2, IRF2BPL, JAZF1, PRDM2

Column: 41467_2025_59427_MOESM4_ESM.xlsx-GOBP_KOvWT-Unnamed_305
Genes (7): NR3C2, SNCA, PARP10, SIN3A, JADE3, STXBP2, CITED2

Column: 41467_2025_59427_MOESM4_ESM.xlsx-GOBP_KOvWT-Unnamed_306
Genes (7): TWIST1, OCLN, JADE2, MAGEF1, ZNF83, MYBL2, TCFL5

Column: 41467_2025_59427_MOESM4_ESM.xlsx-GOBP_KOvWT-Unnamed_307
Genes (7): SPEN, MED12L, NKAP, ZNF85, NOS1, TP73, NR3C2

Column: 41467_2025_59427_MOESM4_ESM.xlsx-GOBP_KOvWT-Unnamed_308
Genes (7): AKR1B1, ZNF83, SEC14L2, ACTR3, SKOR1, EP300, CITED1

Column: 41467_2025_59427_MOESM4_ESM.xlsx-GOBP_KOvWT-Unnamed_309
Genes (7): EIF5A, EP300, HELZ2, SEMA4D, OSR2, CITED2, OTUD7B

Column: 41467_2025_59427_MOESM4_ESM.xlsx-GOBP_KOvWT-Unnamed_310
Genes (7): AKR1B1, OSR2, KDM6B, PCID2, CNBP, RSF1, INPP5K

Column: 41467_2025_59427_MOESM4_ESM.xlsx-GOBP_KOvWT-Unnamed_311
Genes (7): MORC3, BRCA1, HIVEP3, FBXW11, RSF1, KCNIP3, KLF10

Column: 41467_2025_59427_MOESM4_ESM.xlsx-GOBP_KOvWT-Unnamed_312
Genes (6): BRCA1, PTPRK, ZNF180, ACTR2, APOE, POU3F2

Column: 41467_2025_59427_MOESM4_ESM.xlsx-GOBP_KOvWT-Unnamed_313
Genes (6): PSMD10, FADD, BCAS3, BMI1, PPID, MEIS2

Column: 41467_2025_59427_MOESM4_ESM.xlsx-GOBP_KOvWT-Unnamed_314
Genes (7): TP53BP1, DDX5, ROBO1, KLF2, PSMD10, N4BP2L2, RBM14

Column: 41467_2025_59427_MOESM4_ESM.xlsx-GOBP_KOvWT-Unnamed_315
Genes (7): PPP1R12A, DDX5, HINT1, ZNF614, TCF7, LYAR, QARS1

Column: 41467_2025_59427_MOESM4_ESM.xlsx-GOBP_KOvWT-Unnamed_316
Genes (6): NCBP2, SUFU, TAF7, TCF7, SNX5, PSEN1

Column: 41467_2025_59427_MOESM4_ESM.xlsx-GOBP_KOvWT-Unnamed_317
Genes (7): PSEN1, ARNT, TRIM37, TAF5L, CTSH, C1QBP, ZBED4
